Paper: PMC4609092
Source: Rummagene, which extracts columns of genes from supplementary tables. Genes are given as human symbols even where the study used another organism, and not in the table's order.

Column: 12885_2015_Article_1708.nxml--Up-regulated_genes
Caption: with FDR-adjusted (FDR false discovery rate) q value < 0.05 and fold change > **2**  Top twenty up (positive fold change) and down-regulated (negative fold change) genes in CLL versus Normal B cellsGenesSYN3DSPFBLN2ENAMHDCCD1AMYO1BLOC100505738SLC45A3MMRN1PPFIBP1ZNF618UACAAHNAK2GATA2PARM1CR1CABYRLOC100506178FFAR1
Genes (20): ADTRP CD300E CD8A CTLA4 CXCL5 CXCL8 CYBRD1 CYP1B1 FMOD FSTL1 GIMAP7 HBB KSR2 MMP9 NRP1 PRF1 SFTPB TGFBR3 THBS1 TNFRSF1A

Column: 12885_2015_Article_1708.nxml--Unnamed_4
Genes (18): AHNAK2 CABYR CD1A CR1 DSP ENAM FBLN2 FFAR1 GATA2 HDC MMRN1 MYO1B PARM1 PPFIBP1 SLC45A3 SYN3 UACA ZNF618

Column: 12885_2015_1708_MOESM3_ESM.xlsx-Sheet1-Unnamed_1
Genes (1933): AASS ABCA1 ABCA2 ABCA6 ABCA7 ABCA9 ABCC3 ABCD1 ABCD2 ABHD15 ABHD16B ABHD4 ABR ABTB2 ABTB3 ACAA2 ACAP3 ACCS ACOT4 ACP5 ACSM3 ACSS1 ACTN1 ACVR1 ACVR2B ADA ADAM19 ADAM28 ADAM29 ADAM9 ADAMDEC1 ADAMTS10 ADAMTS6 ADAMTS7 ADARB1 ADAT2 ADCK1 ADD2 ADD3 ADGRD1 ADGRG1 ADGRG5 ADM2 ADO ADORA2A ADORA3 ADPRH ADRB1 ADRB2 ADTRP AFF1 AGAP3 AGFG2 AGPAT5 AHI1 AHNAK2 AJUBA AK1 AK8 AKAP12 AKAP5 AKAP6 ALDH1B1 ALDH5A1 ALG10B ALG2 AMIGO1 AMIGO2 AMMECR1 ANK3 ANKAR ANKDD1A ANKRD23 ANKRD36 ANKRD36B ANKRD9 ANO7 ANPEP ANXA1 ANXA2 ANXA2R ANXA5 ANXA6 AOAH APBB2 APCDD1 APH1B APMAP APOBEC3G APOBEC3H APOBR APOL1 AQP3 ARAP3 ARGLU1 ARHGAP17 ARHGAP20 ARHGAP21 ARHGAP32 ARHGAP33 ARHGAP4 ARHGAP44 ARHGEF1 ARHGEF10L ARHGEF18 ARHGEF40 ARID3A ARID5A ARL3 ARL4A ARMCX1 ARMCX2 ARRB1 ARRDC4 ARRDC5 ASF1A ASPH ATAD5 ATG14 ATG16L2 ATM ATOSB ATOX1 ATP10A ATP10D ATP13A3 ATP1A1 ATP1B1 ATP1B3 ATP2B4 ATP6V0A1 ATP6V1D ATP8A1 ATXN1 AVPR2 AXL AZIN1 BACE2 BACH2 BAG3 BANK1 BATF BBC3 BBS12 BCAR3 BCAT1 BCDIN3D BCL11B BCL2L11 BCL3 BCL7A BCLAF3 BCOR BEND5 BEST4 BFSP2 BHLHE40 BICDL1 BIK BIN1 BIRC2 BLTP1 BMERB1 BMF BMP8A BMPR2 BNIP3L BNIP5 BORCS6 BRF2 BSPRY BST1 BTBD19 BTBD3 BTLA BTN2A2 BTN3A1 C11orf21 C12orf60 C12orf71 C1GALT1C1 C1QA C1QB C1orf115 C1orf198 C1orf21 C1orf216 C3 C3AR1 C5AR1 CA14 CA5B CABLES1 CABYR CACNA1F CACNB3 CADM1 CALHM1 CALHM2 CAMK1D CAMK4 CAMKK1 CAPN3 CARD9 CARF CARMIL3 CARNS1 CASP10 CASP3 CASP7 CASS4 CAVIN1 CBLN3 CCDC102A CCDC106 CCDC112 CCDC127 CCDC18 CCDC39 CCDC47 CCDC50 CCDC68 CCDC88A CCDC88B CCDC9B CCL13 CCL18 CCL2 CCL20 CCL22 CCL28 CCL3 CCL3L1 CCL4 CCL5 CCL7 CCL8 CCNG2 CCNL1 CCR1 CCR5 CCR7 CCR9 CD101 CD151 CD180 CD19 CD1A CD1C CD1D CD22 CD226 CD24 CD247 CD27 CD274 CD276 CD300C CD300E CD300LB CD36 CD3E CD4 CD40LG CD44 CD5 CD58 CD59 CD6 CD63 CD68 CD69 CD70 CD72 CD79B CD8A CD9 CD93 CDC14B CDC42EP3 CDCA4 CDCA7L CDCP1 CDH24 CDHR1 CDHR3 CDHR5 CDIP1 CDK14 CDK2AP1 CDK6 CDKN1A CDKN1C CDKN2AIP CDR2 CEACAM1 CEBPA CEBPD CELSR1 CENPV CEP170B CEP19 CERK CERS4 CFAP418 CFH CFP CHCHD1 CHD1L CHDH CHI3L2 CHML CHPF CHRNB1 CHST11 CHST15 CHST2 CIITA CISD2 CISH CKAP4 CKB CLCN4 CLDN1 CLDN12 CLDN23 CLEC16A CLEC2B CLEC4M CLEC7A CLIC3 CLIP2 CLN8 CLNK CMTM3 CMTM7 CNFN CNKSR2 CNN3 CNNM4 CNP CNTNAP2 COBLL1 COL18A1 COL19A1 COL23A1 COL4A3 COL4A4 COL6A2 COL8A2 COL9A2 COL9A3 COPS4 CORO1B CPAP CPD CPEB1 CPED1 CPNE2 CPNE5 CPQ CPT1A CR1 CR2 CRACR2A CRB2 CREB3L2 CREBL2 CREG1 CREM CRIP3 CROCC CRTC1 CRTC3 CRY1 CRYBG2 CRYM CSF1 CSF1R CSGALNACT1 CST3 CST7 CSTB CTBP2 CTC1 CTLA4 CTPS2 CTSB CTSC CTSD CTSF CTTN CTTNBP2NL CUBN CX3CR1 CXCL1 CXCL16 CXCL3 CXCL5 CXCL6 CXCL8 CXorf65 CYB5A CYB5R2 CYB5R5 CYBB CYBRD1 CYFIP1 CYP1B1 CYP27A1 CYP2S1 CYP51A1 CYSTM1 CYTH4 CYTIP D2HGDH DAB2 DAB2IP DAD1 DAPK1 DBI DBN1 DBNDD1 DBNL DCAF12 DCAF4 DCBLD2 DCLK2 DCPH1 DDHD1 DDHD2 DDX60 DEF8 DEGS2 DENND3 DENND4B DENND6B DEXI DGKD DGKG DGKH DIRAS1 DIS3L2 DLG2 DLGAP3 DMD DMKN DMRTA1 DMTF1 DMTN DMXL2 DNAAF2 DNAH1 DNAJA1 DNAJA2 DNAJB13 DNAJC1 DNAJC10 DNAJC28 DNAJC5B DNASE2 DNHD1 DNMBP DNMT3L DOCK4 DOCK6 DOCK7 DOK2 DOP1A DOP1B DPF3 DPP4 DRAM1 DSP DTX3 DTX3L DUOX2 DUSP1 DUSP16 DUSP3 DUSP4 DUSP6 DYNC1I2 DYNLL1 DYRK4 DZIP3 E2F2 E2F3 E2F7 EAF2 EBF1 EBF4 ECEL1 ECHDC2 ECI1 EEPD1 EFHC1 EGR2 EHD4 EHHADH EHMT1 EID2 EIF1 EIF2AK3 EIF4A3 ELF3 EMILIN2 EML5 EML6 EMP1 ENAM ENGASE ENPP2 ENPP5 ENTPD1 EOGT EPB41L2 EPB41L4A EPHA10 EPHA4 EPHB4 EPN2 EPS8L2 EREG ERH ERICH1 ERMN ERP27 ESAM ETFBKMT ETV5 EVA1B EVC EVC2 EXD3 EXOG F11R F2R F5 FAAH2 FAAP100 FADD FADS2 FAIM2 FAM114A1 FAM169A FAM174B FAM177B FAM184B FAM20C FAM219A FAM43A FAM91A1 FANCB FANCD2 FANCF FARP1 FAXDC2 FBLN2 FBXO10 FBXO21 FBXO27 FBXO32 FBXO40 FBXO41 FBXO5 FCAR FCER1G FCER2 FCGR2C FCGR3A FCGRT FCHO2 FCHSD2 FCN1 FCRL1 FCRL2 FCRL3 FCRL4 FCRL5 FCRL6 FES FEZ1 FFAR1 FGD2 FGD4 FGD6 FGFBP2 FGFR1 FHDC1 FHL3 FILIP1L FKBP1B FKBP5 FKTN FLACC1 FLNB FLT3 FLVCR2 FLYWCH1 FMNL2 FMO5 FMOD FNBP1L FNDC3B FOS FOSB FOSL2 FOXC1 FPR1 FPR3 FRAT2 FRMD4B FRY FSCN2 FSTL1 FUCA1 FUT4 FYB1 FYTTD1 FZD1 FZD7 G0S2 GAA GAB1 GAB2 GABARAPL1 GABRR2 GALNT10 GALNT2 GALNT6 GALR2 GANC GAPDH GAPT GATA2 GATA3 GBP2 GCHFR GCLC GCNT1 GCNT4 GCSAM GCSAML GDPD5 GEM GFI1 GIMAP6 GIMAP7 GIMAP8 GINS2 GJA3 GJB2 GK5 GLYATL2 GNA15 GNAO1 GNB4 GNG2 GNG7 GNPDA1 GNPTAB GNRHR GNS GOLGA8B GORASP2 GP1BA GP5 GPC2 GPM6A GPM6B GPR132 GPR137B GPR153 GPR155 GPR160 GPR3 GPR68 GPRIN3 GPT GPT2 GRAMD1B GRAP GRAP2 GRB7 GRIK3 GRIN2C GRIN3A GRM2 GSAP GSDMB GSDME GSKIP GSTP1 GTF2IRD1 GTSF1L GUCA1B GUCD1 GUCY2C GZMB GZMK GZMM H1-0 H1-2 H1-7 H2AC8 H2AJ H2BC21 H3-3B H3-5 HACD3 HAVCR2 HBA1 HBA2 HBB HBD HCCS HCST HDAC11 HDAC7 HDAC9 HDC HDIP1 HECTD4 HEG1 HEMK1 HERC5 HGD HHLA2 HIVEP1 HLA-A HLA-B HLA-DMA HLA-DOB HLA-DQB1 HLA-DRB1 HLA-DRB5 HMBOX1 HMGB3 HMOX1 HNF1B HNRNPLL HNRNPU HOMER2 HOMEZ HOXB7 HPS6 HSPA6 HSPH1 HYAL2 HYCC1 ICAM1 ICMT ID2 ID3 IDO1 IDS IER5L IFI30 IFI6 IFIT1 IFIT2 IFIT3 IFITM1 IFT172 IGF2BP3 IGFBP4 IGSF8 IKBIP IKBKE IKZF2 IL10 IL10RA IL11RA IL15 IL15RA IL17RB IL1A IL2RA IL2RB IL4R IL5RA IL6 IL6R IL7R ILDR1 INO80D INPP5A INPP5F INSIG1 INSM1 INTS6L IPCEF1 IQSEC1 IRAG1 IRAK2 IRAK3 IRF2BPL ISG15 ITGA4 ITGA5 ITGAM ITGAX ITGB1 ITGB2 ITGB5 ITK ITM2A ITM2C ITPKA ITPR1 ITPRIPL1 ITPRIPL2 ITSN1 JADE3 JAM3 JAML JCHAIN JDP2 JSRP1 JUN JUNB JUP KANK1 KANK2 KAZN KBTBD6 KBTBD7 KCNAB3 KCNE3 KCNG1 KCNH8 KCNIP2 KCNJ1 KCNJ11 KCNQ5 KCTD3 KDM6B KEAP1 KIAA0513 KIF21A KIF21B KIF2C KIF3C KIFBP KIFC3 KLF10 KLF2 KLF6 KLF7 KLHDC7B KLHDC8B KLHL2 KLHL21 KLHL42 KLHL9 KLK2 KLRB1 KLRC2 KLRG1 KMO KRAS KRTAP4-6 KSR1 KSR2 L1TD1 L3HYPDH L3MBTL3 LAIR1 LAMC1 LAMP3 LAP3 LARGE1 LARGE2 LAT LAT2 LATS2 LAX1 LCK LCN10 LCOR LCP2 LDAF1 LDHA LDLRAD4 LEF1 LENG8 LGALS1 LGALS3 LGALSL LILRA3 LILRA4 LILRA6 LILRB2 LILRB3 LILRB4 LIMK1 LIMS1 LIMS2 LITAF LMNA LMO2 LMTK1 LNX2 LOC391322 LONRF3 LOXL4 LPIN1 LPIN2 LPP LPXN LRIG1 LRP1 LRRC25 LRRC32 LRRN1 LRRN2 LSR LTBP3 LTBR LUZP1 LY86 LYPD3 LYPLAL1 LYST LYZ MACC1 MACF1 MACIR MACROD2 MAD2L1BP MAF MAFB MAGED2 MAGEH1 MAL MALT1 MAN1A1 MAN1C1 MAP1LC3A MAP2 MAP2K6 MAP3K8 MAP4K1 MAP6 MAPK13 MARCHF1 MARVELD1 MASP2 MAT2B MB21D2 MBP MCM6 MCTS1 MDFIC MDGA1 MDK MDM4 MDN1 MED18 MED20 MEFV MEGF8 MERTK METAP1D METRNL MEX3C MEX3D MFAP1 MFHAS1 MFSD2A MGAT2 MGAT3 MGLL MICAL3 MID2 MILR1 MINPP1 MLANA MMP14 MMP25 MMP7 MMP9 MMRN1 MNMIP1 MOB3B MOCS3 MORF4L1 MORN4 MOXD1 MPP7 MPRIP MRC2 MRFAP1L1 MRPL15 MRPL17 MRPL44 MRPL50 MRPL51 MS4A1 MS4A6A MSI2 MSMO1 MSRB1 MSS51 MT1G MT1H MT1M MT1X MT2A MTHFD1 MTHFD1L MTHFD2 MTMR10 MTMR4 MTMR6 MTRFR MTUS1 MTX3 MUC1 MVB12B MX2 MXI1 MYADM MYB MYBL2 MYBPC2 MYC MYCBP2 MYH3 MYL6 MYL9 MYO15B MYO1B MYO1G MYO5C MYO6 MYO7B MYOF MYSM1 MZF1 NAALAD2 NACC2 NAMPT NANP NATD1 NBPF10 NCALD NCAM1 NCF1 NCF2 NCS1 NDFIP1 NDFIP2 NDRG1 NDUFAF6 NDUFV2 NEB NECTIN2 NEDD9 NEK6 NEK7 NELL2 NETO1 NETO2 NEU3 NFE2L2 NFKB1 NFKBIE NIBAN2 NIBAN3 NIN NINJ1 NINL NIPAL2 NKD1 NKG7 NKTR NKX6-3 NLN NLRC3 NLRP1 NLRP3 NLRP9 NMB NME4 NMT2 NOD1 NOD2 NODAL NOL9 NOSIP NOTCH2 NOXA1 NPHP1 NPIPB3 NPL NPTX1 NQO2 NR3C1 NR4A1 NR4A3 NRBF2 NRG1 NRIP1 NRIP2 NRP1 NSF NSMF NSUN7 NT5DC2 NT5DC3 NT5E NUDT13 OAS1 OAS2 OAS3 OASL ODF2L OGDH OGFRL1 OLFML1 OPLAH OPTN OR13A1 OSBPL5 OSCAR OSM OTUD3 OTULINL OVGP1 OVOL1 P2RY6 PABPC1L PAG1 PAK1 PANK2 PAPLN PAQR8 PARM1 PARP14 PARP15 PARP4 PARS2 PARVG PAX5 PBXIP1 PCBD1 PCDH9 PCGF3 PCNA PCSK1N PCSK6 PCSK7 PCYOX1 PCYOX1L PDCD1 PDCL PDE3B PDE4A PDE6C PDE7A PDGFD PDIK1L PDK4 PDLIM2 PDPN PEBP1 PECAM1 PECR PEX11G PEX12 PFKFB3 PFKFB4 PFN2 PGAM2 PGAP1 PGD PGGHG PGRMC1 PHACTR2 PHAX PHC3 PHETA1 PHEX PHF13 PHF19 PHF23 PHLDA1 PHLDA3 PHLDB1 PHLPP1 PHTF1 PHYKPL PI4K2A PIDD1 PIEZO1 PIGL PIGR PIGZ PIK3C2B PIK3CB PIK3R5 PIKFYVE PILRA PIM1 PITPNC1 PITPNM2 PKD1 PKD1L1 PKD2 PLA2G15 PLA2G4C PLAC8 PLAG1 PLAU PLAUR PLBD1 PLCD3 PLCL1 PLD4 PLEK PLEKHA7 PLEKHB2 PLEKHF1 PLEKHG3 PLEKHN1 PLIN2 PLK3 PLPP5 PLXNB1 PLXNB2 PLXNC1 PLXND1 PNISR PNMA1 PNMA2 PNMA3 PNN PNOC PNPLA7 POU2AF1 POU2F1 POU6F1 PPARGC1B PPBP PPFIA4 PPFIBP1 PPFIBP2 PPIL1 PPM1N PPP1R15A PPP1R26 PPP1R3B PPP1R3D PPP2R2B PPP2R5C PPP3CC PRAG1 PRAM1 PRC1 PRCD PRDX1 PRDX3 PRF1 PRKACB PRKAR1A PRKCA PRKCH PRKCI PRKCQ PRKD2 PRMT2IP PRMT6 PROX2 PRR18 PRR22 PRSS16 PRXL2A PRXL2C PSMB5 PSME4 PSTPIP2 PTAFR PTAR1 PTGES3 PTGFRN PTGR1 PTGS1 PTGS2 PTK2B PTMS PTP4A3 PTPN12 PTPN6 PTPN7 PTPRE PTPRK PTPRM PTPRN2 PVR PXDC1 PXN PYGM PYHIN1 PYM1 QNG1 QPCT QPCTL QSOX1 RAB11FIP1 RAB13 RAB20 RAB24 RAB31 RAB32 RAB37 RAC1 RAD54L2 RADX RALGDS RALGPS2 RAMP1 RAN RAP1GAP2 RAPGEF3 RARG RASAL1 RASAL2 RASD1 RASGRF1 RASGRP2 RASIP1 RASL11A RASSF3 RASSF4 RASSF6 RBBP8 RBFOX3 RBM20 RBM47 RBMS3 RBP5 RBPMS RCBTB2 RCC1 RDX RELCH RELT REM2 RESF1 RETREG1 RFTN1 RFX5 RGCC RGL1 RGL4 RGS1 RGS10 RGS16 RGS2 RHBDF1 RHBDF2 RHOB RHOBTB3 RHOC RHOQ RHOU RHPN1 RIC3 RICTOR RILP RILPL2 RIN2 RMI1 RNASE1 RNASEH2B RND1 RNF11 RNF130 RNF141 RNF169 RNF213 RNF44 ROR1 RPA1 RPL28 RPN1 RPS27L RPS28 RPS6KA5 RPUSD2 RRAGA RRBP1 RTL6 RTN3 RTP4 RUFY3 RXRA RYR1 S100A10 S100A11 S100A4 S100A6 S100A8 S100A9 S1PR1 SAMD10 SAMD12 SAMD3 SAMD4A SAMD8 SAMHD1 SAMSN1 SARAF SATB1 SATB2 SAXO2 SBDS SBK1 SC5D SCARB1 SCCPDH SCML1 SCML4 SCN2A SCNN1D SCOC SCPEP1 SDC2 SDC3 SDF2 SDSL SEC23A SEC61B SECISBP2 SECTM1 SELENOI SELENOS SELENOT SELP SELPLG SEMA4A SEMA4B SEMA4C SEMA6A SEMA7A SEPTIN1 SEPTIN10 SEPTIN11 SEPTIN3 SERINC1 SERINC5 SERPINA1 SERPINF1 SERPINF2 SERPINH1 SESN3 SFMBT1 SFTPB SFXN3 SGCA SGCE SGMS2 SGPP1 SGPP2 SGSM1 SGSM3 SGTB SH2B2 SH2D1A SH2D2A SH2D3A SH2D4A SH3BGRL2 SH3BP2 SH3RF1 SHTN1 SIAH1 SIDT2 SIGLEC10 SIGLEC14 SIGLEC6 SIK1 SIN3B SIRPA SKIL SKP2 SLAMF7 SLAMF8 SLBP SLC12A9 SLC13A4 SLC15A2 SLC16A1 SLC16A3 SLC16A4 SLC16A5 SLC16A7 SLC17A9 SLC1A4 SLC1A5 SLC22A17 SLC24A1 SLC25A37 SLC25A42 SLC25A45 SLC26A11 SLC29A1 SLC29A3 SLC2A11 SLC2A5 SLC2A6 SLC30A1 SLC30A4 SLC35A2 SLC35C1 SLC35D2 SLC35D4 SLC37A1 SLC37A2 SLC39A1 SLC39A10 SLC39A14 SLC3A2 SLC40A1 SLC41A2 SLC43A2 SLC43A3 SLC45A3 SLC4A10 SLC4A7 SLC4A8 SLC60A1 SLC60A2 SLC6A16 SLC71A2 SLC7A1 SLC7A5 SLC7A6 SLC8A1 SLCO4A1 SLFN12L SLFN5 SMAD3 SMAD7 SMG8 SMIM15 SMIM3 SMPD3 SNAPIN SNIP1 SNTB1 SNX18 SNX2 SNX29 SNX33 SNX8 SNX9 SOCS1 SOCS3 SOD2 SORL1 SORT1 SOWAHC SOWAHD SOX4 SP140L SPAG4 SPATA13 SPATA31G1 SPATA6 SPATC1 SPATS2L SPECC1 SPHK1 SPIN4 SPINT1 SPN SPOCK2 SPP1 SPRED1 SPRED2 SPRY1 SPRY2 SPTBN2 SQSTM1 SRC SRGAP3 SRGN SRMS SRPRB SRSF2 SRXN1 SSPN SSTR3 ST14 ST3GAL1 ST6GALNAC4 ST6GALNAC6 ST7 STAB1 STAM STAMBPL1 STARD13 STARD7 STARD9 STAT1 STAT4 STING1 STK17B STK32B STK33 STOM STRADB STS STUM STX11 SULF2 SURF4 SYAP1 SYBU SYN3 SYNGR3 SYNM SYNPO SYT11 SYT17 SYTL2 SYTL3 TACC3 TAF1A TAF4B TAF9B TAGAP TAMALIN TANC2 TAP2 TAPT1 TARBP1 TARP TARS1 TAS2R3 TASL TBC1D10C TBC1D12 TBC1D16 TBC1D32 TBX21 TBXT TCEAL1 TCF4 TCF7 TCF7L1 TCFL5 TCL1B TCTN2 TECPR1 TEP1 TESC TESK2 TESPA1 TEX9 TFPI2 TGFBI TGFBR3 TGIF1 TGM2 THAP1 THBS1 THEMIS2 THNSL1 THNSL2 THRA TIAM1 TIGD1 TIGIT TIMP2 TIPARP TJP2 TK2 TKTL1 TLE1 TLE4 TLR10 TLR6 TLR8 TLR9 TM2D2 TM9SF1 TMC8 TMEM106A TMEM115 TMEM123 TMEM125 TMEM140 TMEM143 TMEM156 TMEM175 TMEM181 TMEM229B TMEM263 TMEM35B TMEM51 TMEM60 TMEM70 TMEM8B TMOD2 TMX1 TMX4 TNFAIP2 TNFAIP3 TNFAIP6 TNFRSF10D TNFRSF12A TNFRSF18 TNFRSF1A TNFRSF1B TNFRSF4 TNFRSF8 TNFRSF9 TNIK TNR TNRC6B TNS1 TOM1 TOP1 TOP1MT TOP2A TOX2 TP53INP1 TPD52 TPH1 TPI1 TPM2 TPM4 TPST1 TRABD TRAF1 TRAF5 TRAK2 TRAPPC2L TRAT1 TRDMT1 TREML2 TRIB1 TRIB2 TRIM36 TRIM38 TRIM58 TRIM66 TRIO TRIP10 TRMT13 TRMT1L TRMT5 TRO TRPM2 TRPV3 TSC22D3 TSEN34 TSHZ2 TSLIG3B TSPAN13 TSPAN32 TSPO2 TSPYL5 TSSK3 TSSK4 TST TTC12 TTC13 TTC14 TTN TTYH3 TUBA1B TUBA1C TUBA4A TUG1 TWSG1 TXN TXNDC15 TXNRD1 TYROBP UACA UBA7 UBASH3B UBE2G2 UBE2J1 UBE2O UBTD2 UCP3 UGDH UGT8 UNC119 UNG UPK3A UPK3B UPP1 USF3 USP18 USP27X USP44 USP45 USP6NL UST UTP11 UVSSA VAMP5 VASH1 VAT1 VAV1 VAV3 VCAN VCPKMT VDR VEGFA VIM VIPR1 VMAC VMO1 VMP1 VOPP1 VPREB3 VPS13A VPS13C VPS35 VPS37B VSIG10 VSIG4 WARS1 WDFY2 WDR27 WDR82 WHRN WNT10A WNT3 WNT5B WSB2 WWC3 XKR8 XRCC2 XXYLT1 YBX3 YES1 YIPF5 YOD1 YWHAE YWHAG YWHAH ZAP70 ZBED8L ZBP1 ZBTB10 ZBTB16 ZBTB20 ZBTB25 ZBTB32 ZBTB37 ZBTB38 ZBTB40 ZBTB42 ZBTB6 ZC3H10 ZC3H6 ZCCHC10 ZDHHC14 ZDHHC21 ZDHHC23 ZFP37 ZFPM1 ZFTA ZFYVE21 ZFYVE9 ZGRF1 ZHX3 ZMAT1 ZMPSTE24 ZMYM6 ZMYND15 ZNF101 ZNF121 ZNF133 ZNF134 ZNF135 ZNF154 ZNF169 ZNF200 ZNF217 ZNF219 ZNF230 ZNF318 ZNF333 ZNF385A ZNF416 ZNF431 ZNF445 ZNF460 ZNF507 ZNF514 ZNF516 ZNF573 ZNF574 ZNF587 ZNF587B ZNF608 ZNF610 ZNF614 ZNF618 ZNF627 ZNF652 ZNF655 ZNF678 ZNF692 ZNF70 ZNF700 ZNF703 ZNF711 ZNF81 ZNF814 ZNF823 ZNF83 ZNF831 ZNF839 ZNF90 ZNF92 ZNHIT2 ZRSR2 ZSCAN30 ZSWIM5 ZWINT ZXDC ZYX

Column: 12885_2015_1708_MOESM7_ESM.xlsx-Sheet1-SE_events; 12885_2015_1708_MOESM7_ESM.xlsx-Sheet1-Unnamed_1
Genes (119): ABI1 ADD3 ALG1 ARGLU1 ARHGAP25 ATAD2 ATF2 ATOSA ATP11A ATP6V1B2 ATP7A BBC3 BIRC6 BRD1 C8orf76 CACNA1F CCNT2 CCT4 CD46 CD47 CD53 CENPQ CERS4 CHCHD7 CRBN CREBZF DAGLB DDX59 DNAJC24 DPYSL2 EEF2K EFR3A EIF4A2 ENTPD5 ERBIN EXOG FBXW11 FNBP4 FNDC3A GUCD1 HBP1 HELZ HERPUD1 HIRIP3 HMGCS1 HMGXB4 HSD17B4 KATNIP KDM7A KIAA0319L KLF6 KLHL2 KLHL20 LAMTOR5 LRRK1 MAP3K1 MBNL2 MED17 MRM3 MRPL32 MTIF3 N4BP1 NEIL2 NFYC NR1D2 NSD3 NUP43 NUP58 OGFOD3 P2RY10 PCNX4 PER1 PHC3 PIGF PLAGL1 POC1B PPIG PPP2CA PRDM8 PRRC2C PTPRC PTTG1IP PXK RBM5 RIF1 RMP64 RREB1 RSRP1 SCAI SETD5 SH3BP2 SIRT1 SLC38A2 SLC39A4 SLMAP SMARCA5 SNX16 SNX5 SRD5A3 SRSF11 STK36 TBCEL TEAD2 TENT2 TIAL1 TLE3 TMEM41A TMPO TP53 TRIP11 UBQLN1 VPS18 WDR77 YPEL5 YWHAB ZCCHC8 ZMYND8 ZNF195 ZNF280D

Column: 12885_2015_1708_MOESM6_ESM.xlsx-Sheet1-Unnamed_1
Genes (624): AAK1 ABCA6 ABCA9 ABCC3 ABHD17B ABI3 ABLIM2 ABRACL ABTB2 ACSL6 ACTN1 ADAM29 ADAM9 ADGRG5 ADGRG7 AFAP1 AGPAT4 AGPAT5 AHR AKAP12 AKAP6 ANK3 ANKRD33B ANPEP ANXA1 AOAH APBA2 APBB2 APCDD1 APOBEC3G APOD ARHGAP44 ARHGEF10 ARHGEF4 ARMCX1 ARMH1 ARRB1 ARSD ASPH ATOX1 ATP10A ATP11A AXIN2 B4GALNT3 BACE2 BCAT1 BCL11B BCL2A1 BCL2L10 BCL7A BEX4 BHLHE41 BIK BNIP5 BSPRY BTN3A1 BTN3A2 BTNL9 C11orf96 C1orf21 C5AR1 CACNA1I CACNB2 CAMK2D CAMKK1 CARMIL1 CASP10 CASS4 CAVIN1 CBS CCDC102A CCDC154 CCL13 CCL5 CCL8 CCND2 CCND3 CCR1 CCR2 CCR4 CCR5 CD101 CD14 CD163 CD1C CD2 CD200 CD200R1 CD247 CD274 CD28 CD36 CD38 CD3D CD3E CD3G CD4 CD52 CD7 CD80 CD86 CD8A CD9 CD93 CD96 CDCA7 CDK14 CDK2AP1 CDK6 CEACAM1 CEBPA CFAP91 CFP CHCHD10 CHDH CHL1 CHPF CKAP4 CLCN4 CLDN23 CLEC5A CLIP2 CMKLR1 CMTM7 CNR1 COBLL1 COCH COL18A1 COL9A2 CORO2A CRIM1 CRY1 CRYM CSF1R CSGALNACT1 CST3 CXCL5 CXCL8 CYBB CYBRD1 CYP1B1 CYP27A1 CYRIA CYTH3 D2HGDH DAPK1 DBI DBN1 DBNDD1 DCAF12 DEFA6 DEGS2 DIP2C DLG2 DMKN DMRTA1 DMXL2 DNAJA4 DNMBP DSE DUSP10 DUSP19 DUSP5 DYNC2H1 EBF1 EBI3 ECEL1 EGR3 EMILIN2 EML4 EML6 ENPP2 EOMES EPB41L3 EPB41L5 EPHA4 EPHB6 EREG ESAM ESPNL ESR2 ETS2 ETV5 EVA1B F2R FAIM2 FAM167A FAM174B FAM177B FAM3C FAM50B FAM81A FARP1 FBXO27 FCER1G FCER2 FCGBP FCGR3A FCN1 FCRLA FGFR1 FGL2 FHDC1 FHL1 FKBP5 FLNB FLT3 FN1 FPR3 FUT8 FYB1 FZD3 GAPT GAS7 GASK1B GATA3 GBP1 GBP4 GBP5 GCHFR GCNT1 GDPD5 GEN1 GIMAP4 GIMAP6 GIMAP7 GIMAP8 GLRX GNG11 GNG7 GPR15 GPR65 GPR68 GPRIN3 GRAP2 GRK6 GSDME GSN GTF2IRD1 GTSF1L H1-10 H2AJ HACD1 HAPLN3 HCK HDAC4 HDGFL3 HDX HK3 HLA-A HLA-B HLA-C HLA-DOA HLA-DOB HLA-DQB1 HLA-DRA HMCES HMGB3 HPCAL4 HRK HSPA6 IFI44 IFI44L IGF1R IGF2BP3 IGFBP4 IGLL5 IGSF3 IL17RB IL18RAP IL2RA IL32 IL4R IL7R INKA1 INPP5F INSM1 INSR IQGAP2 IQSEC1 IRAK3 ISG15 ITGA4 ITGA6 ITGAV ITGAX ITGB2 ITGB5 ITK ITPKA JAM3 JCHAIN JUP KANK2 KBTBD11 KCNH2 KCNJ2 KCTD12 KDF1 KHDRBS2 KIAA1671 KIF2C KL KLHL17 KLHL29 KLK2 KRT73 KSR2 L1CAM L1TD1 L3MBTL4 LAG3 LAT LDOC1 LEF1 LGALS9 LILRA4 LILRB3 LILRB4 LIMA1 LMTK1 LPIN1 LPL LRP1 LRRN1 LRWD1 LSR LTK LUZP1 LY9 LYZ MAFB MAN1C1 MANSC1 MAP2K6 MAP4K4 MAP6 MAP7 MARCKS MARCKSL1 MAST4 MBOAT1 MEST MGAT4A MKRN3 MLKL MMP17 MNDA MNMIP1 MRC2 MREG MS4A14 MS4A7 MSC MSI2 MUC1 MYBL2 MYF6 MYO1E MYO1F MYO5B MYO5C MYO6 MYO7B MYOF MYT1 MZB1 NAIP NCAPH NEIL1 NELL2 NFAM1 NIBAN1 NIBAN2 NLRC5 NMB NOD2 NOG NPL NPM3 NPTX1 NR4A2 NRIP1 NT5DC3 NT5E NTNG1 NUDT12 NUGGC NUMBL OAS1 OLFM2 OPLAH OSBPL3 OSBPL5 OSCAR OTULINL PADI2 PAG1 PALD1 PDE3B PDE4D PEBP1 PFKFB4 PFN2 PHEX PHLDA1 PHLDA3 PI16 PID1 PIGR PIK3R5 PIK3R6 PILRA PITPNM2 PLBD1 PLCD3 PLCH2 PLD1 PLD4 PLD5 PLEKHG2 PLPP5 PLXNB2 PLXNC1 PMEPA1 PNOC PODXL2 PON2 POU3F1 PPM1J PPP1R9A PRDM16 PRKACB PRKCH PRKCQ PRR18 PTAFR PTCH1 PTGFRN PTMS PTPN6 PTPRF PTPRM PXDC1 PXDNL RAB33A RAMP1 RAPGEF3 RASAL2 RASD1 RASGRP1 RBM20 RBMS3 RGL1 RGS16 RHOB RHOC RNASE6 RNF130 RNF170 RNF175 ROBO3 ROGDI RORA RPS4Y2 RRBP1 RTN1 RUNDC3A RXRA S100A4 S100A8 S100A9 S1PR1 SACK1H SAMSN1 SCCPDH SCN2A SDC2 SDC3 SECTM1 SELP SEMA3D SEMA4A SEMA4C SEMA6B SEPTIN10 SERPINA1 SESN3 SESTD1 SGSM1 SH2D1A SH2D1B SH2D2A SH2D3A SH2D4A SH3BGRL2 SH3BP4 SH3YL1 SHISA8 SIK1 SKAP1 SKIL SLAMF1 SLAMF7 SLC16A4 SLC25A15 SLC29A1 SLC4A7 SLC5A5 SLC6A16 SLC7A11 SLCO3A1 SLFN11 SLFN12L SMAD3 SMAD7 SMIM10 SNTA1 SNX18 SNX29 SORL1 SOX5 SOX7 SPART SPATA13 SPATS2L SPINT1 SPON1 SPP1 SPRED2 SPTBN2 SRXN1 SSTR3 ST6GALNAC3 STK32B SULT1A1 SVIP SYNGR1 SYNM SYT17 TAS1R3 TBC1D1 TBC1D4 TBKBP1 TBXT TC2N TCEA3 TCL1A TESC TFEC TFPI2 TGM2 THBS1 TIAM1 TIMP2 TLCD5 TLE1 TLE4 TLR7 TLR8 TMEM273 TMEM63C TNFAIP2 TNFRSF13B TNFRSF19 TNFRSF1B TNFRSF4 TNFRSF9 TNFSF9 TNIK TNS1 TOX2 TPM2 TRAT1 TREML2 TRERF1 TRIB2 TRIM36 TRPC1 TRPM2 TRPV3 TSHZ2 TSPAN5 TSPO TUBA1B TUBB3 TWSG1 UBASH3A UBASH3B UBXN10 UCP2 UGT2B17 UPP1 USP18 USP44 VAMP5 VASH1 VCAN VEGFA VMO1 VPS37B VSIG10 WARS1 WNT2B WNT3 WNT5B WNT9A WSB2 WSCD2 YBX3 ZAP70 ZBTB20 ZDHHC14 ZFP37 ZFPM1 ZNF300 ZNF385A ZNF521 ZNF532 ZNF577 ZNF608 ZNF667 ZNF804A ZYX
